Paper: PMC5522248
Source: Rummagene, which extracts columns of genes from supplementary tables. Genes are given as human symbols even where the study used another organism, and not in the table's order.

Column: oncotarget-08-41387.nxml--Symbol
Caption: Following public microarray data acquisition and analysis, a total of 6**2**  Top 10 resistant signature genes for AZD6244ITF-2ZNF22TGFB1ZEB1ASF1ABCAT1RANBP6SACSMAP3K4NAA15
Genes (10): RANBP6, ZEB1, BCAT1, TGFB1, NAA15, ZNF22, SACS, ASF1A, TCF4, MAP3K4

Column: oncotarget-08-41387-s002.docx-0-Symbol
Caption: Green I Master Mix (Roche Applied Science) on a Roche-480 system using primer sets (**Supplementary Table 2**)
Genes (62): MREG, PRKCZ, H2AX, BAMBI, ASAH1, PROS1, RNF128, QDPR, SLC7A8, ERBB3, LGALS3, NPAS2, MGAT5, CEBPG, DUSP4, CCNA2, RIPK4, TGFB1, TBC1D16, TCF4, EPS8, ACP5, BTBD3, ZEB1, FAM86B1, CYP27A1, RBPMS, ASF1A, PLPP3, WTAP, SPSB1, SORD, RAB9A, ZNF22, PPP1R12A, RAB17, BCAT1, RPP25, ATG5, MAP3K4, QPCT, SACS, CEMIP, TACC3, SAT1, NR3C1, ESRP1, TNIK, SLC67A1, ADGRG1, CDKN2A, NBL1, SHROOM2, IER3, SHTN1, RANBP6, LMCD1, FXYD3, GJB1, NAA15, CARMIL1, FARP1
